Paper: PMC2630707
Source: Rummagene, which extracts columns of genes from supplementary tables. Genes are given as human symbols even where the study used another organism, and not in the table's order.

Column: v1.xml-Table_2-Unnamed_5
Genes (7): APOB, CETP, GCKR, LDLR, LIPC, LPL, PCSK9

Column: v1.xml-Table_3-Unnamed_3
Genes (5): APOB, APOE, CETP, GCKR, LIPC
